Paper: PMC10246934
Source: Rummagene, which extracts columns of genes from supplementary tables. Genes are given as human symbols even where the study used another organism, and not in the table's order.

Column: v1.xml-Table_1-Gene
Genes (9): ANKRD26 CEBPA DDX1 ETV6 GATA2 RUNX1 SAMD9 SAMD9L SRP72
